Paper: PMC9243094
Gene lists read by software from the paper's tables and supplementary files (Rummagene). Names were converted to human gene symbols, whatever the organism studied; row order is not kept.

Column: 41523_2022_443_MOESM6_ESM.xlsx-Truncating_variants-Unnamed_2
Caption: breast cancer-associated and candidate breast cancer-associated genes is provided in Supplementary Tables 4 and **5**  Supplementary Table 5
Genes (9): ADAM29, DOT1L, MED23, MST1R, MYH9, RAD23B, RASSF1, SDHA, TGFBR2

Column: 41523_2022_443_MOESM6_ESM.xlsx-Non_-_truncating_variants-Unnamed_2
Caption: breast cancer-associated and candidate breast cancer-associated genes is provided in Supplementary Tables 4 and **5**  Supplementary Table 5
Genes (64): ALDH1A1, ANKLE1, ANKRD30A, ATAD2, AURKB, BRD4, CASZ1, CCNE2, CDK8, CHEK1, COP1, CUL4B, DCLRE1B, DDR2, ECT2L, ERBB3, ERCC5, EWSR1, FAT1, FGF10, FLT1, FOXQ1, GNPTAB, GPRIN2, HLA-A, HLA-DRB1, HNF4G, HRNR, IRS2, KCNN4, KMT2A, LIFR, LRIG2, MAP3K13, MAPK1, MUTYH, N4BP2L1, NKX2-1, NOTCH4, NSD1, NTRK1, PAK1, PDE4D, PDSS1, PIK3CG, POLR1G, PREX2, PROM1, PTPN22, PTPRD, RASA1, RBM10, RELN, RPGR, RPTOR, RYR2, SLC25A21, SLC4A7, SMG1, SRGAP3, SUZ12, VTCN1, XPO1, ZMIZ1

Column: 41523_2022_443_MOESM5_ESM.xlsx-Truncating_variants-Unnamed_2
Caption: in known breast cancer-associated and candidate breast cancer-associated genes is provided in Supplementary Tables **4**  Supplementary Table 4
Genes (15): AFDN, ARID1A, ARID2, CBFB, CDH1, CDKN1B, GATA3, KMT2C, MAP3K1, PALB2, PIK3CA, PTEN, RAD50, STAG2, TBX3

Column: 41523_2022_443_MOESM5_ESM.xlsx-Non_-_truncating_variants-Unnamed_2
Caption: in known breast cancer-associated and candidate breast cancer-associated genes is provided in Supplementary Tables **4**  Supplementary Table 4
Genes (38): ABL1, AFDN, AKT1, ALK, AR, ATM, ATRX, CASP8, CBFB, CDC73, CDKN2A, CEBPA, CTCF, DNMT1, ERBB2, FOXA1, GATA1, GATA3, GNAQ, JAK1, JAK2, JAK3, KMT2C, MED12, NBN, NCOR1, PIK3CA, PMS2, PTCH1, PTEN, RB1, SETD2, SF3B1, SMARCA4, STAG2, TP53, TSHR, USP9X

Column: 41523_2022_443_MOESM8_ESM.docx-0-Gene
Caption: oncogenes (PIK3CA22), regulate cell death (MAP3K123), DNA repair (AKT124, RAD5025), translation (CBFB26), gene expression (MED122**7**)  Supplementary Table 7
Genes (10): AKT1, CBFB, CDH1, MAP3K1, MED12, NCOR1, RAD50, RB1, TBX3, TSHR

Column: 41523_2022_443_MOESM4_ESM.xlsx-Truncating_variants-Unnamed_2
Caption: (p.Lys1727Ter) and c.181 T > G (p.Cys61Gly) in the BRCA1 gene, c.509_510del (p.Arg170fs) and c.**3**  Supplementary Table 3
Genes (5): BRCA1, HNF1A, PALB2, RAD50, USH2A

Column: 41523_2022_443_MOESM4_ESM.xlsx-Non_-_truncating_variants-Unnamed_2
Caption: (p.Lys1727Ter) and c.181 T > G (p.Cys61Gly) in the BRCA1 gene, c.509_510del (p.Arg170fs) and c.**3**  Supplementary Table 3
Genes (53): ABL1, AKT1, APC, ATM, BLM, BRCA1, BRCA2, CARD11, CASP8, CDH1, CIC, CSF1R, DNMT1, EGFR, EP300, ERBB2, FBXW7, FGFR3, FLT3, FOXO3, FUBP1, GNAS, JAK3, KIT, KMT2C, KMT2D, MET, MLH1, MPL, MSH2, NCOR1, NF1, NOTCH1, NOTCH2, PBRM1, PDGFRA, PMS2, PTCH1, RAD51, RAD51C, RET, RNF43, SETD2, SMARCA4, SMO, STAG2, STK11, TBL1XR1, TBX3, TET2, TP53, USH2A, WT1

Column: 41523_2022_Article_443.nxml--Gene
Caption: are the most prevalent in breast tumors and were confirmed to lead to malignant transformation**2**  Pathogenicity classification of somatic variants detected in the uninvolved mammary gland (UM) samplesAKT1CBFBCDH1MAP3K1MED12NCOR1PIK3CARAD50RB1TBX3TP53TSHR
Genes (12): AKT1, CBFB, CDH1, MAP3K1, MED12, NCOR1, PIK3CA, RAD50, RB1, TBX3, TP53, TSHR
